Paper: PMC8798581
Source: Rummagene, which extracts columns of genes from supplementary tables. Genes are given as human symbols even where the study used another organism, and not in the table's order.

Column: tcr-10-11-4680.nxml--Target_name
Caption: indicated that these targets might be the core therapeutic targets for TNBC by ginger (**Table 2**)  The topological parameters of core candidate targetsESR1ADH1CMAOBADRB2PPARGNR3C1ADH1BCCNA2PGRIL6ADRB1JUNCATMAOACHEK1ADRA2ACCNB1CDK1AURKALPLMAPK10LIPECDK5SHMT2ALDH1A1NR3C2GPIFASNPTGER3
Genes (29): CDK1, NR3C1, PPARG, CCNA2, CHEK1, MAPK10, ADRA2A, PGR, ADH1B, FASN, ESR1, NR3C2, LPL, GPI, LIPE, MAOB, CDK5, ADH1C, SHMT2, CCNB1, CAT, IL6, JUN, ADRB2, PTGER3, AURKA, ALDH1A1, MAOA, ADRB1
